Paper: PMC11847363
Source: Rummagene, which extracts columns of genes from supplementary tables. Genes are given as human symbols even where the study used another organism, and not in the table's order.

Column: 12935_2025_3695_MOESM2_ESM.xlsx-Table_S2-Table_S2_Comparison_in_transcriptional_expression_of_31_SiaM-related_genes_between_normal_gastric_tissues_and_GC_samples_in_the_ACRG_cohort
Genes (31): CMAS CTSA GNE NANP NANS NEU1 NEU2 NEU3 NEU4 NPL SLC17A5 SLC35A1 ST3GAL1 ST3GAL2 ST3GAL3 ST3GAL4 ST3GAL5 ST3GAL6 ST6GAL1 ST6GAL2 ST6GALNAC1 ST6GALNAC2 ST6GALNAC3 ST6GALNAC4 ST6GALNAC5 ST6GALNAC6 ST8SIA1 ST8SIA2 ST8SIA3 ST8SIA4 ST8SIA5

Column: 12935_2025_3695_MOESM2_ESM.xlsx-Table_S5-Table_S5_Common_genes_between_the_DEGs_of_cluster_C_vs_A_and_cluster_C_vs_B
Genes (999): ABCA6 ABCB1 ABCC1 ACKR1 ACTA2 ACTC1 ACTG2 ADA2 ADAM19 ADAM28 ADAMTS1 ADAMTS3 ADAP2 ADARB1 ADCY2 ADGRA2 ADGRD1 ADGRF5 ADGRL4 ADH1B ADORA2B ADRB2 AEBP1 AGR3 AGTR1 AIFM2 AKR1B1 AKT3 ALPK2 AMOTL1 AMPH ANGPTL1 ANGPTL2 ANK2 ANKDD1A ANKRD29 ANKRD35 ANKRD40CL ANKRD44 ANKRD6 ANLN ANOS1 ANXA6 AOC1 AOC3 AP1M2 AP1S2 APLNR APOBEC3G APOD APOLD1 ARHGAP30 ARHGAP31 ARHGAP6 ARHGAP9 ARHGEF6 ARL4C ARMCX1 ARMCX2 ASB2 ASB5 ASPM ASPN ASS1 ATAD2 ATP10B ATP2C2 ATP8B4 AURKA AUTS2 B3GNT3 BACE1 BACH2 BAIAP2L2 BARX1 BASP1 BCHE BEX3 BEX4 BGN BHLHE22 BHMT2 BICC1 BIN2 BMP6 BNC2 BORA BSPRY BTK BTNL8 BUB1 BUB1B C11orf96 C14orf132 C16orf54 C1QA C1QB C1QC C1QTNF2 C1QTNF7 C1R C1S C1orf162 C1orf54 C2CD4A C3 C3AR1 C3orf70 C3orf80 C7 C8orf88 CACNA2D3 CALCRL CALD1 CALHM2 CAND2 CAP2 CAPN6 CARD8 CASQ2 CAV1 CAVIN1 CAVIN2 CCDC102B CCDC146 CCDC69 CCDC71L CCDC8 CCDC80 CCDC9B CCL11 CCL19 CCL2 CCL21 CCL26 CCL28 CCL5 CCN1 CCN2 CCNA2 CCNB1 CCNB2 CCNE2 CCR2 CCR5 CCR7 CD109 CD14 CD163 CD19 CD1D CD2 CD200 CD27 CD28 CD36 CD3D CD48 CD52 CD53 CD69 CD72 CD8A CDC25C CDC42EP3 CDC6 CDCA3 CDCA5 CDCA8 CDH11 CDH17 CDH5 CDK1 CDK14 CDKN3 CDO1 CEACAM5 CEACAM6 CENPL CEP15 CEP55 CEP85L CFH CFL2 CH25H CHEK1 CHI3L1 CHI3L2 CHL1 CHMP4C CHN1 CHRDL1 CHRDL2 CHRNA3 CHST15 CHST2 CILP CKAP2L CKS2 CLDN3 CLDN7 CLEC14A CLEC1A CLEC2B CLIC2 CLIC6 CLIP3 CLMP CLRN3 CNN1 CNN3 CNRIP1 CNTN4 COBL COL10A1 COL12A1 COL14A1 COL15A1 COL16A1 COL18A1 COL1A2 COL21A1 COL3A1 COL4A2 COL4A5 COL5A1 COL5A2 COL6A2 COL6A3 COL8A1 COL8A2 COLEC12 COPZ2 CORO1A CORO2A COX7A1 CPA3 CPE CPNE8 CPXM1 CR2 CRISPLD1 CRYAB CSF1R CSF2RB CSGALNACT1 CSRP1 CSRP2 CST7 CT83 CTHRC1 CTSK CXCL12 CXCL13 CXCL3 CXCR4 CYFIP2 CYRIA CYS1 CYTH1 CYTL1 CYYR1 DAAM2 DACT1 DACT3 DCLK1 DCN DDR2 DENND1A DENND5A DEPDC1 DEPDC1B DES DHRS11 DIO2 DKK3 DLC1 DLGAP5 DMBT1 DMD DNER DOCK11 DOCK8 DPT DPYSL3 DSEL DSG2 DTL DYNC2I2 DZIP1 E2F7 EBF1 ECRG4 ECSCR ECT2 EDNRA EDNRB EFEMP1 EFEMP2 EFHD1 EFS EGR2 EGR3 EID1 EID3 ELMO1 ELOVL4 EMCN EMILIN1 EML1 EMP3 ENOX1 ENPP2 ENTPD1 EOMES EPB41L3 EPB41L4B EPDR1 EPHA3 EPPK1 ESR1 ESRP1 EVI2A EVI2B EVL EXO1 EXPH5 EZH2 F12 F13A1 F8 FABP1 FABP3 FABP4 FAM117A FAM13C FAM162B FAM171B FAM20C FAM228B FAM229B FAP FAT4 FAXDC2 FBLN1 FBLN2 FBLN5 FBN1 FBXL7 FBXO32 FCGR2B FCMR FCRL2 FDCSP FERMT2 FEZ1 FGF13 FGF2 FGL2 FHL1 FHOD3 FIBIN FILIP1 FLI1 FLNA FLNC FMO1 FMO2 FMOD FNBP1 FNDC1 FOXF1 FOXF2 FRK FRMD6 FRZB FSTL1 FUT3 FXYD6 FYN FZD2 FZD4 GAB3 GADD45B GAP43 GAPT GAS7 GASK1A GASK1B GCNT3 GEM GFPT2 GGTA1 GHR GHRL GIMAP4 GIMAP6 GIMAP7 GIMAP8 GINS1 GIPC2 GJA1 GLIPR1 GLIPR2 GLIS2 GLT8D2 GMFG GNG11 GOLGA8N GOLT1A GPA33 GPM6A GPM6B GPNMB GPR155 GPR171 GPR18 GPR183 GPR34 GPRASP1 GPX3 GPX7 GREM1 GREM2 GRHL2 GRP GSPT2 GSTO2 GUCY1A1 GUCY1B1 GUCY2C GXYLT2 GYPC GZMK HCLS1 HDC HDGFL3 HEG1 HES6 HGF HJURP HMCN1 HMGCS1 HMMR HOOK1 HOXA10 HOXA13 HPGDS HS3ST3A1 HSD11B1 HSD17B6 HSPA2 HSPA4L HSPB7 HSPB8 HTR2A HTR2B HTRA1 ID4 IGDCC4 IGF1 IGFBP4 IGFBP5 IGFBP6 IGFBP7 IGLL5 IL10RA IL17RB IL1R1 IL33 IL6 IL6R IL7R INAVA INMT INPP4A INTS6L IRAG2 IRF6 ISL1 ISLR ITGA1 ITGA4 ITGA8 ITGAL ITGAM ITIH5 ITK ITM2A ITPR1 JAKMIP2 JAM2 JAM3 JAML JAZF1 JCAD KCNJ8 KCNK3 KCNN3 KCNS3 KCTD12 KIF11 KIF15 KIF18A KIF23 KIF2C KIF4A KIT KLHDC1 KLHDC8B KLHL13 KLHL5 KLRB1 KRT19 KRT8 KRTCAP3 LAMA2 LAMA4 LAPTM4B LARP6 LAX1 LBH LCN2 LDB2 LDB3 LDLRAD4 LDOC1 LGALS1 LHFPL6 LIMS2 LIPF LIX1L LMCD1 LMO2 LMOD1 LOC728392 LONRF2 LOXL1 LPAR1 LPL LPXN LRATD1 LRCH2 LRP12 LRP8 LRRC17 LRRC32 LRRK2 LRRN4CL LTBP1 LTBP2 LTF LY86 LY96 LYVE1 MAD2L1 MAFB MAGEH1 MAL2 MALL MAMDC2 MAN1C1 MAP1B MAP3K7CL MAP9 MAPK13 MCAM MCM10 MDFIC MEIS1 MELK MEOX1 MEOX2 MEP1A MFAP4 MFAP5 MIA MICU3 MIPEP MISP MIX23 MLLT11 MMRN1 MMRN2 MN1 MND1 MOXD1 MPDZ MPEG1 MPPED2 MRC1 MRGPRF MS4A1 MS4A2 MS4A4A MS4A6A MS4A7 MSN MTFR2 MUC13 MUC17 MUC20 MXRA7 MXRA8 MYB MYH10 MYL9 MYO5A MYOCD MYOT MZB1 NAIP NAP1L2 NAP1L3 NBEA NCAPG NCAPH NCKAP1L NCOR2 NDC1 NDFIP2 NDN NEK2 NEXN NFASC NIBAN1 NID2 NIT1 NLRC3 NMU NOVA1 NOX4 NR2F1 NR3C1 NRCAM NRK NRXN3 NUAK1 NUDT11 NUF2 NUP62CL NXN NXPE3 OCLN OGN OIP5 OLFM1 OLFML1 OLFML2B OLFML3 OMD ORC1 P2RY13 P2RY14 P2RY8 P3H2 PABPC4L PAK6 PALMD PAPLN PBK PBX3 PCDH17 PCDH18 PCED1B PCK1 PCOLCE PDE4DIP PDGFC PDGFD PDGFRB PDGFRL PDLIM3 PDLIM4 PDSS1 PDZD2 PDZK1IP1 PDZRN4 PEAR1 PECAM1 PEG3 PENK PEX7 PGCKA1 PI3 PIK3C2G PIK3CD PIM2 PIP4P2 PKD2 PKIA PKIG PKP2 PLA1A PLAC9 PLAGL1 PLAT PLCL1 PLEK2 PLEKHH2 PLEKHO1 PLN PLP1 PLPP1 PLPP2 PLPP3 PLPPR4 PLSCR4 PLXDC1 PLXDC2 PNMA8A PNOC PODN POLE2 POPDC2 PPM1K PPP1R14A PPP1R16A PPP1R16B PPP1R18 PPP1R1A PPP1R1B PPP1R3C PRC1 PRELP PREX1 PRICKLE1 PRICKLE2 PRIMA1 PRKAR2B PRKCB PRKD1 PRR15 PRR15L PRSS3 PRUNE2 PSAT1 PTCHD1 PTGDS PTGIS PTPN13 PTPN3 PTPRM PTPRZ1 PTTG1 PTX3 PVRIG PXDN RAB25 RAB31 RAB32 RAB9B RAD54B RAI14 RAI2 RARRES2 RASGRP1 RASGRP2 RASGRP3 RASL12 RASSF2 RBM24 RBMS1 RBP7 RBPMS2 RCAN2 RCSD1 RERG RFLNB RGCC RGL1 RGMA RGS1 RGS18 RGS4 RGS5 RHPN2 RIMKLB RIPOR2 RIPOR3 RNASE6 RNF150 RNF180 RNF217 ROBO1 ROR2 RORA RRAGD RRM2 RSPH1 RSPO2 RSPO3 RTN1 RUNDC3B S100A14 S1PR1 S1PR3 SACK1H SACS SALL2 SAMD4A SASH3 SATB1 SCG5 SCN3A SCN4B SCRG1 SDC2 SELE SELENOI SELENOM SELENOP SELL SELP SEMA3G SEMG1 SERPINE2 SERPINF1 SERPING1 SERPINI1 SETBP1 SFMBT2 SFRP2 SFRP4 SGCE SGIP1 SGPP2 SGTB SH2D1A SH3BP5 SH3RF3 SHANK3 SHE SI SLA SLAMF7 SLC16A4 SLC16A7 SLC24A3 SLC5A1 SLC67A1 SLC6A20 SLC9A9 SLCO2A1 SLCO4A1 SLFN11 SLIT2 SLPI SMARCD3 SMKR1 SMOC2 SMPX SMYD1 SNAI2 SNCA SNORC SORD SOX17 SPARC SPARCL1 SPART SPC25 SPOCK1 SPON1 SRPX SRPX2 ST3GAL1 ST3GAL5 ST3GAL6 ST6GALNAC3 STIL STK31 STMN2 STON1 SULF1 SVIL SYNC SYNE1 SYNM SYNPO SYNPO2 SYT11 TAC1 TAFA4 TAFA5 TAGLN TBC1D9 TCEA2 TCEAL2 TCEAL3 TCEAL7 TCF21 TCF4 TDO2 TEK TFEC TFF3 TFPI2 TGFB1I1 TGFBI THBD THBS2 THBS4 THEMIS2 THSD7A THSD7B THY1 TIMP1 TIMP3 TLR3 TLR7 TM4SF20 TM6SF1 TMC8 TMEM100 TMEM119 TMEM131L TMEM141 TMEM204 TMEM255A TMEM35A TMEM45A TMEM45B TMEM47 TMEM71 TMT1A TNC TNFRSF17 TOP2A TOX2 TP53INP1 TPM2 TPST1 TPX2 TRAF3IP3 TRAF4 TRAT1 TRIL TRIM15 TRIM6 TRIP13 TRPC1 TRPC4 TRPS1 TSHZ3 TSLP TSPAN18 TSPAN4 TSPAN7 TSPYL5 TTC28 TTC7B TTK TTYH2 TUBA1A TUBB6 TUSC3 TWIST1 TYROBP TYRP1 UBE2E2 UBE2QL1 UBE2T VAT1L VCAM1 VCAN VEGFC VGLL3 VIM VIP VLDLR VSIG4 VWF WASF1 WASF3 WFDC1 WIPF1 WNT2B WWTR1 ZBTB16 ZBTB20 ZBTB46 ZCCHC24 ZDBF2 ZEB2 ZFPM2 ZIC2 ZKSCAN7 ZMAT1 ZNF165 ZNF25 ZNF331 ZNF415 ZNF423 ZNF503 ZNF521 ZNF529 ZNF880 ZWINT

Column: 12935_2025_3695_MOESM2_ESM.xlsx-Table_S8-Table_S8_Comparison_of_immune_molecules_and_stromal_contents_among_three_clusters
Genes (126): ABI3BP ACTA2 ACTG2 ADAM12 ADAM19 AGT ANGPT1 ANXA1 ANXA5 ANXA6 BTLA BTN2A1 BTN2A2 BTN3A1 BTNL9 CCL2 CCL20 CCL22 CCL28 CCL4 CCL5 CCN2 CD160 CD226 CD27 CD274 CD276 CD28 CD40 CD40LG CD47 CD70 CD80 CD86 CD96 CDH5 CEACAM1 CNN1 COL11A1 COL15A1 COL1A1 COL4A1 COL6A6 COMP CTLA4 CTPS1 CTSG CXCL10 CXCL11 CXCL12 CXCL5 CXCL8 CXCL9 FBLN2 FGF2 FN1 FSTL3 HAVCR2 HLA-A HLA-B HLA-C HLA-DMA HLA-DMB HLA-DOA HLA-DOB HLA-DPA1 HLA-DPB1 HLA-DQA1 HLA-DQB1 HLA-DQB2 HLA-DRA HLA-DRB1 HLA-E HLA-F HLA-G HSPB1 HSPG2 ICOS ICOSLG IDO1 IGFBP3 IL10 IL6 KIR2DL1 KIR2DL3 KIR2DL4 KIR2DS4 KIR3DL1 LAG3 LAMA4 LAMB1 LAMC1 LGALS9 MMP9 PDCD1 PDCD1LG2 PDGFA PDGFB PDGFD PVR PXDC1 RFLNB SEMA7A SFRP2 SH3PXD2A SIRPA SOX17 SOX18 TAGLN TDO2 TEK TGFB1 TGFBI TIGIT TNFRSF14 TNFRSF18 TNFRSF4 TNFRSF9 TNFSF14 TNFSF18 TNS1 TPM1 VCAN VEGFA VEGFC VWF
